Paper: PMC12190781
Gene lists read by software from the paper's tables and supplementary files (Rummagene). Names were converted to human gene symbols, whatever the organism studied; row order is not kept.

Column: biomedicines-13-01351.nxml-Table_2-Unnamed_0
Genes (5): UGT1A1 AGT FN1 COMT SERPINC1
